Paper: PMC7533534
Source: Rummagene, which extracts columns of genes from supplementary tables. Genes are given as human symbols even where the study used another organism, and not in the table's order.

Column: fmed-07-00499.nxml--Gene_symbol
Caption: they were only identified in either the glomerular cells or the proximal tubular cells (**Table 1**)  Proteins enriched in glomerular and proximal tubular cells identified by nscProteomicsNDUFS5SLC29A1GNG2MYO1DGNG11FAM114A1LGALS3BPPYGLNEBLRHOGRBM3RCSD1SYNPO2C1SSLC2A1C8BLSP1TMEM150CLAMA5ELANEHLA-ACACNA2D1COL4A5CD109GMFGSMCO3DESMISP3SLC5A8SLC17A3UGT2A1
Genes (31): C1S, C8B, CACNA2D1, CD109, COL4A5, DES, ELANE, FAM114A1, GMFG, GNG11, GNG2, HLA-A, LAMA5, LGALS3BP, LSP1, MISP3, MYO1D, NDUFS5, NEBL, PYGL, RBM3, RCSD1, RHOG, SLC17A3, SLC29A1, SLC2A1, SLC5A8, SMCO3, SYNPO2, TMEM150C, UGT2A1
